Paper: PMC11805764
Source: Rummagene, which extracts columns of genes from supplementary tables. Genes are given as human symbols even where the study used another organism, and not in the table's order.

Column: 405_2024_Article_8983.nxml-Table_1-Genetic_mutation
Genes (14): SERPINF1, SERPINH1, SP7, TMEM38B, CREB3L1, CRTAP, PPP1CB, IFITM5, KDELR2, MESD, FKBP10, BMP1, CCDC134, WNT1
